Paper: PMC8913412
Source: Rummagene, which extracts columns of genes from supplementary tables. Genes are given as human symbols even where the study used another organism, and not in the table's order.

Column: main.nxml--d_Ectoderm_development
Caption: for each comparison are presented in Table 1a,b, Table 1c,d, Table 2a,b, Table 2c, **Table 2e,d**  Full list of genes found in gene ontologies extracelluar matrix part” and “ectoderm developmentGene SymbolID2Id3IDH1IGF2igfbp7IL6irak3KLF10LEPRLONP2loxMGPNR4A2pdgfraPik3r1ptch1PTGS2rhoqRHOQP2SELESERPINH1SMAD1socs2TAF9Tgfbr3Thbs1TIMP3TXNIPD
Genes (19): AGRN COL18A1 COL1A1 COL1A2 COL3A1 COL4A5 COL6A1 COL7A1 DST EFEMP2 LAMA4 LAMB1 LAMC1 LUM MFAP5 MMRN2 SPARC TIMP3 TNC

Column: main.nxml--Unnamed_4
Genes (23): ALOX12B CALML5 CDSN CST6 IVL JAG1 KLK5 KLK7 KPLCE KRT17 KRT2 KRT6A KRT6B LCE2B OVOL1 S100A7 SCEL SFN SPINK5 SPRR2B TCHH TGM3 UGCG

Column: main.nxml--c_Extracellular_matrix_genes
Genes (33): BGN CCL19 CCN2 CFH COL1A1 COL1A2 COL3A1 COL4A5 COL6A1 COL6A2 CSF3 CXCL1 CXCL10 CXCL12 CXCL2 DCN HTRA1 PCSK5 PCYOX1 PECAM1 PTN SELE SEMA3C SERPINE2 SERPING1 SPARC SPARCL1 TFPI TIMP1 TIMP3 TNC TNFSF10 VCAN

Column: main.nxml--Unnamed_2
Genes (16): ID2 IDH1 IGF2 IL6 KLF10 LEPR LONP2 MGP NR4A2 PTGS2 SELE SERPINH1 SMAD1 TAF9 TIMP3 TXNIP

Column: main.nxml--d_Response_to_Organic_substance
Genes (29): ABCG1 ADAM10 ADCY7 ADM BAIAP2 BCL2 BCL2L1 BTG2 CASP1 CASP8 CCNA2 CCNE1 CFB CGA COL1A1 COL3A1 COL6A2 CYP1A1 CYP1B1 DDIT3 DUSP1 EIF2AK2 GNG11 GRB10 HMGCS1 IRS1 ME1 PRSS8 SLC18A2
